Paper: PMC9741536
Gene lists read by software from the paper's tables and supplementary files (Rummagene). Names were converted to human gene symbols, whatever the organism studied; row order is not kept.

Column: DM2022-9541080.pdf-3-Gene
Genes (5): PPARG, CXCL8, CCND1, ICAM1, FOS
